Gene lists read by software from the paper's tables and supplementary files (Rummagene). Names were converted to human gene symbols, whatever the organism studied; row order is not kept.

Genes (19): GSTO1, IL4, NQO1, SOD1, ACSL4, PTGS2, GCLM, HMOX1, IL6, GSTT1, BCL2, GPX4, SOD2, SLC7A11, GSTA3, TFRC, IL10, IL2, GCLC
Column: antioxidants-13-01048.nxml-Table_2-Genes

Paper: PMC11428727
